Paper: PMC6516529 (part 1 of 3)
Source: Rummagene, which extracts columns of genes from supplementary tables. Genes are given as human symbols even where the study used another organism, and not in the table's order.

Column: NIHMS1512658-supplement-Supp_Table_3.xls-Tau-Unnamed_13
Caption: showed an association with tau whereas only 2% were associated with amyloid-β (Fig. 1e, **Supplementary Table 3**)
Genes (2319): AAR2, AARSD1, ABAT, ABCA5, ABCB9, ABCC4, ABCC5, ABCF2, ABCF3, ABCG2, ABHD11, ABHD17A, ABLIM2, ABRACL, ABTB1, ACACB, ACAD9, ACADL, ACBD4, ACLY, ACOT11, ACOT2, ACOT9, ACOX3, ACP6, ACSL3, ACTN4, ACTR5, ADAM11, ADAM12, ADAM22, ADAM32, ADAMTS1, ADAMTS10, ADAMTS2, ADAMTS5, ADAMTS8, ADCK5, ADCY2, ADGRL2, ADGRL3, ADIPOR1, ADISSP, ADK, ADRB1, ADRM1, ADSL, AEN, AFF1, AGBL4, AGFG2, AGK, AGL, AGPAT3, AGTR1, AIFM3, AIP, AK1, AK4, AK5, AKAP12, AKAP19, AKAP6, AKAP8L, AKAP9, AKIRIN1, ALAS1, ALCAM, ALDH2, ALDH4A1, ALDOA, ALKBH2, ALKBH7, ALS2, AMD1, AMOTL1, AMPD2, ANAPC15, ANAPC4, ANGPTL6, ANK2, ANK3, ANKFY1, ANKLE2, ANKRD13D, ANKRD17, ANKRD29, ANKRD33B, ANKRD35, ANKRD50, ANKRD52, ANKS1B, ANTXR1, ANXA3, AOPEP, AP1B1, AP1M1, AP1S1, AP2A1, AP2A2, AP2M1, AP2S1, AP3D1, AP5Z1, APBB2, APC, APEH, APOA5, APOE, APRT, AQP6, ARAP1, ARFGAP3, ARFGEF2, ARG2, ARHGAP21, ARHGAP33, ARHGAP39, ARHGAP4, ARHGEF1, ARHGEF19, ARHGEF6, ARHGEF9, ARID3A, ARID3B, ARL10, ARL15, ARL5C, ARL8A, ARL9, ARMC2, ARMC7, ARMC9, ARMH3, ARMH4, ARPC1A, ARPC1B, ARPC5L, ARPP21, ARRB2, ARRDC1, ARRDC3, ARSA, ARSI, ASAH2B, ASB4, ASB8, ASIC1, ASPHD2, ASPSCR1, ATAD3A, ATAD3B, ATAD5, ATF3, ATOX1, ATP10D, ATP13A2, ATP1A1, ATP1A3, ATP23, ATP2C1, ATP5MC1, ATP5MJ, ATP6AP2, ATP6V0A2, ATP6V0E1, ATP8B1, ATP8B2, ATP8B3, ATRN, ATXN10, ATXN7L2, AURKAIP1, AURKB, AXIN1, B3GAT2, B3GAT3, B3GNT5, B4GALNT3, B4GALNT4, B4GALT3, B4GALT7, BACH2, BAHD1, BAIAP3, BAK1, BAX, BAZ1B, BAZ2A, BBLN, BBS2, BBX, BCAS3, BCAT2, BCDIN3D, BCL11A, BCL7B, BCLAF1, BCOR, BCR, BDH1, BDNF, BEND5, BEX1, BEX2, BEX3, BFSP1, BICC1, BICD2, BIN3, BLOC1S4, BLTP2, BLVRA, BMF, BMPER, BOLA1, BRAT1, BRD1, BRD3OS, BRD4, BRI3, BRK1, BRPF1, BSDC1, BTBD2, BTC, BTG3, BTRC, C10orf143, C11orf91, C11orf96, C12orf76, C19orf25, C19orf81, C1QBP, C1QL1, C1QTNF6, C1orf159, C1orf167, C1orf216, C1orf35, C2CD4A, C2orf80, C4orf36, C5orf15, C7orf25, C8orf33, C8orf58, CA10, CA11, CABLES2, CACNA2D1, CACNB3, CACNG7, CACTIN, CACUL1, CADM2, CADM4, CALCOCO1, CALR, CAMK1, CAMK2D, CAMK2N2, CAMKK1, CAMLG, CANX, CAP1, CAPN15, CAPN2, CAPNS1, CARM1, CARMIL2, CASD1, CASKIN1, CASP8AP2, CASTOR1, CATSPERG, CBFA2T2, CBL, CBLN4, CBS, CBX1, CBX4, CBX7, CCAR2, CCDC106, CCDC124, CCDC125, CCDC134, CCDC24, CCDC28A, CCDC32, CCDC43, CCDC6, CCDC61, CCDC88B, CCDC97, CCN3, CCNA1, CCNE1, CCNF, CCNH, CCNYL1, CCSER1, CCSER2, CD200, CD274, CD320, CD4, CDC14B, CDC16, CDC23, CDC25A, CDC27, CDC34, CDC42BPB, CDC73, CDCA4, CDCA7L, CDH1, CDH11, CDH12, CDH13, CDH19, CDH2, CDH6, CDH7, CDH8, CDK17, CDK2AP1, CDK5RAP3, CDKL1, CDKL5, CDKN2C, CDO1, CEBPG, CEND1, CENPA, CENPF, CENPH, CENPM, CENPT, CENPW, CEP131, CEP20, CEP85L, CERK, CERS4, CHCHD1, CHD4, CHD8, CHERP, CHGA, CHID1, CHLSN, CHMP6, CHMP7, CHN1, CHORDC1, CHPF2, CHST10, CHST12, CHST14, CIAO3, CIC, CIZ1, CKAP5, CLASRP, CLCN7, CLDN11, CLEC11A, CLIC5, CLIP2, CLIP3, CLK2, CLN5, CLP1, CLPTM1L, CLPX, CLSTN2, CLTCL1, CMTR1, CMYA5, CNBP, CNOT3, CNOT6L, CNPY3, CNRIP1, CNTN1, CNTN5, CNTNAP2, CNTNAP4, CNTRL, COBL, COG6, COL11A1, COL12A1, COL6A1, COL9A3, COLGALT1, COLGALT2, COPG2, COPRS, COPS3, COPS6, COPS7A, COQ8A, CORO1B, COX19, COX5B, COX6B1, CPB1, CPE, CPED1, CPLANE2, CPNE2, CPPED1, CR1, CREB5, CREBBP, CREBRF, CREM, CRK, CRPPA, CRTC1, CRTC3, CRYGD, CSMD1, CSMD3, CSNK1D, CSNK1G2, CSNK2A1, CTNNA1, CTNNB1, CTNNBIP1, CTNNBL1, CTNND2, CTSC, CTSF, CTSO, CTTNBP2, CTU1, CUEDC2, CUL7, CUL9, CXADR, CXXC1, CYB5R1, CYBA, CYC1, CYP26B1, CYP27C1, CYP46A1, CYP7B1, DAB1, DAD1, DAG1, DAGLA, DBNL, DCAF1, DCAF12, DCAF7, DCHS1, DCLK2, DDAH1, DDB2, DDI2, DDOST, DDR2, DDX21, DDX23, DDX27, DDX39A, DDX41, DDX55, DDX56, DDX60L, DEF8, DEGS2, DELE1, DENND2B, DENND4B, DENND6B, DENR, DERA, DGAT1, DGCR8, DGKI, DHDDS, DHODH, DHPS, DHRS13, DHTKD1, DHX30, DHX34, DHX40, DHX8, DIABLO, DIDO1, DIPK2A, DISC1, DISP2, DIXDC1, DKC1, DKK2, DLG1, DLG2, DLST, DMAC1, DMD, DMWD, DMXL2, DNAAF2, DNAJB12, DNAJC5, DNAJC6, DNALI1, DNLZ, DNMT1, DOC2A, DOK4, DOK5, DOK6, DOLPP1, DPF1, DPF3, DPH1, DPH2, DPH7, DPP6, DPP7, DPP9, DPY19L2, DPY30, DPYS, DPYSL2, DRC9, DRG1, DSN1, DTHD1, DTNA, DTNB, DTWD2, DTYMK, DUS1L, DUSP1, DUSP26, DUSP6, DVL1, DVL3, DYNLRB1, DYNLT5, DYRK1B, E2F2, E4F1, EBF4, ECI1, ECSIT, EDC3, EDF1, EEPD1, EFEMP1, EFEMP2, EFNB2, EGR2, EIF2AK4, EIF2B3, EIF3D, EIF3G, EIF4A3, EIF4G1, EIF5A, EIPR1, ELAC2, ELAPOR2, ELAVL1, ELAVL2, ELF1, ELFN2, ELK1, ELK3, ELN, ELOB, ELOVL1, ELOVL3, ELOVL5, ELOVL7, ELP6, EMC2, EMP3, ENAH, ENDOD1, ENDOG, ENG, ENOSF1, ENOX2, ENPP2, ENPP5, ENTREP2, ENTREP3, EP400, EPAS1, EPB41, EPB41L2, EPC2, EPDR1, EPHA6, EPHA7, EPHB2, EPHX4, EPOR, EPS15L1, ERBB4, ERC1, ERCC1, ERCC5, ERGIC1, ERI3, ERICH1, ERICH6B, ERLIN1, ESS2, ETAA1, ETS2, ETV2, ETV6, EVI5L, EXOC7, EXOSC2, EXOSC3, EXOSC6, EXT1, EZH1, F3, FAAH, FAAP100, FAAP20, FADD, FAF1, FAF2, FAHD2A, FAM110A, FAM110B, FAM110D, FAM120B, FAM131A, FAM13C, FAM149A, FAM171A1, FAM171A2, FAM184A, FAM184B, FAM20A, FAM219B, FAM220A, FAM234A, FAM32A, FAM3A, FAM50A, FAM76A, FANCC, FANCE, FARP2, FARSA, FASTKD4, FAT1, FAT4, FAXC, FBL, FBRSL1, FBXL14, FBXL17, FBXL18, FBXL7, FBXO17, FBXO47, FBXO7, FBXW9, FCSK, FDPS, FDXR, FGD4, FGF12, FGF22, FGF5, FGFR1, FGFR2, FGFRL1, FHDC1, FHIT, FICD, FILIP1L, FIP1L1, FIS1, FITM2, FJX1, FKBP5, FKBP8, FLAD1, FLYWCH1, FLYWCH2, FMNL2, FMO4, FNDC3A, FOLH1, FOXJ2, FOXK1, FOXK2, FOXN3, FOXO4, FOXP1, FOXP2, FOXQ1, FPGS, FREM3, FRMPD4, FRYL, FSTL1, FUBP3, FUCA1, FUT8, FYN, FZD2, FZR1, G6PC3, GAA, GAB1, GAB2, GABARAPL2, GABRA3, GADD45A, GAL3ST4, GALC, GALE, GALK1, GALNT1, GALNT12, GALNT13, GALNT17, GALNTL6, GAMT, GANAB, GAP43, GAREM1, GARNL3, GAS2, GATAD2A, GATAD2B, GATD3, GBA1, GBE1, GCDH, GCH1, GCHFR, GCN1, GCNT1, GDA, GDF11, GEM, GET1, GET3, GFOD2, GFPT1, GFRA1, GFUS, GGA1, GGCT, GHDC, GIGYF1, GINS2, GIPC1, GIPC2, GIPR, GLB1L2, GLE1, GLI1, GLI3, GLI4, GLMP, GLO1, GLRB, GLRX3, GMCL1, GMEB1, GMIP, GNAI2, GNAO1, GNAQ, GNAZ, GNB2, GNE, GNG4, GNG7, GNL2, GNMT, GOLGA1, GOLGA3, GOLGA5, GOLM1, GPAT3, GPBP1, GPC6, GPCPD1, GPER1, GPN2, GPR107, GPR12, GPR137B, GPR150, GPR63, GPRASP2, GPRASP3, GPS2, GPSM2, GPX1, GPX4, GRB14, GREM2, GRHPR, GRIA4, GRIK1, GRK2, GRK6, GRN, GRPEL1, GRWD1, GSPT2, GSTO2, GTF3C5, GTSE1, GULP1, GUSB, H6PD, HABP4, HAX1, HDAC1, HDAC4, HDAC6, HDAC7, HDAC9, HDDC2, HECA, HECTD2, HECTD4, HECW2, HEPN1, HERC1, HERC6, HFM1, HHAT, HIBCH, HIF3A, HINFP, HINT1, HIP1, HIPK3, HIVEP1, HIVEP2, HIVEP3, HJURP, HLA-DMB, HLA-DPB1, HMCN1, HMG20B, HMGB2, HMGCL, HMGN2, HMGN4, HMGN5, HNRNPAB, HNRNPF, HNRNPH1, HNRNPL, HNRNPUL1, HOOK2, HOPX, HPGD, HRH1, HRK, HS3ST5, HS6ST3, HSD17B7, HSPA4L, HSPA6, HSPH1, HTATIP2, HTR2B, HTR7, HUNK, HYOU1, IARS2, ICA1L, ICE1, IFFO1, IFIT1, IFRD2, IFT27, IFT46, IFT54, IKZF4, IL12A, IL12RB2, IL15RA, IL18R1, IL1RAP, IL20RA, IL34, ILDR2, ILKAP, IMPDH1, INAFM1, INCENP, ING5, INO80, INPP5B, INPP5E, INPP5F, INPPL1, INSM1, INSYN2A, INSYN2B, INTS1, INTS3, INTS5, IP6K1, IP6K2, IPO7, IPPK, IQCE, IQGAP1, IRAK1BP1, IREB2, IRF2BP1, IRF7, ISOC2, ISYNA1, ITGA2B, ITPA, ITPRIPL1, ITSN2, IZUMO1, JADE1, JAM2, JARID2, JAZF1, JCAD, JMJD8, JPT2, KANK2, KANSL2, KAT2A, KAT5, KATNB1, KBTBD7, KCNB2, KCNG1, KCNIP1, KCNIP3, KCNJ8, KCNK10, KCNK2, KCNN2, KCNQ3, KCNQ5, KCNT2, KCTD1, KCTD4, KCTD5, KCTD7, KDM4B, KDM4C, KDM6A, KDM6B, KDM8, KEAP1, KHDRBS1, KHSRP, KIAA0319, KIAA0513, KIAA0930, KIAA1191, KIAA1217, KIAA1614, KIAA2013, KIDINS220, KIF22, KIF26B, KIF3C, KIRREL2, KLF12, KLHDC4, KLHL11, KLHL12, KLHL21, KLHL26, KLHL35, KLHL4, KLK10, KMT2D, KMT5A, KNSTRN, KPNA6, KRABD3, KSR1, L3MBTL2, LAG3, LAMA4, LAMB2, LAMP1, LAMTOR4, LDB1, LDB2, LDLRAP1, LEMD2, LEPR, LGALS3, LHFPL1, LHPP, LIMCH1, LIMK1, LIN7B, LIN9, LLGL1, LLGL2, LMAN2, LMNB2, LONRF1, LOX, LPCAT4, LPIN3, LRCH2, LRFN3, LRFN4, LRIG1, LRP1B, LRPAP1, LRPPRC, LRRC2, LRRC23, LRRC34, LRRC47, LRRC4B, LRRC8B, LRRC8C, LSAMP, LSM12, LSM14B, LSM4, LTBP3, LTBP4, LTBR, LTN1, LTO1, LUC7L, LUZP2, LYPD1, LYPD6B, LYPLA2, MACF1, MACIR, MACROD1, MAEA, MAGI1, MAMSTR, MAN2A1, MAN2A2, MAN2B2, MAOB, MAP10, MAP1B, MAP1S, MAP2, MAP2K2, MAP3K10, MAP3K14, MAP3K20, MAPK1, MAPK1IP1L, MAPK3, MAPK8IP1, MAPKAPK3, MARCHF1, MARCHF2, MARK1, MARK2, MARK3, MARK4, MARVELD2, MAST1, MAST3, MAST4, MATN2, MAVS, MAX, MBD1, MBD3, MBNL3, MBP, MCM5, MCOLN1, MCUB, MDFIC, MDN1, ME1, ME3, MEAK7, MECOM, MECR, MEGF8, MELK, METTL13, METTL26, METTL27, METTL3, MFAP3L, MFHAS1, MFN2, MGA, MGAT5, MGLL, MGRN1, MIA3, MICAL1, MICAL3, MICU2, MICU3, MID1, MIGA2, MIMS2, MINAR1, MIPOL1, MKRN1, MLEC, MLF2, MLLT3, MLXIP, MN1, MNAT1, MNMIP1, MOB3B, MOGS, MON1A, MORF4L1, MOSPD3, MOV10, MPI, MPP3, MPV17, MPV17L2, MPZ, MPZL1, MRAS, MRFAP1L1, MRI1, MROH6, MRPL1, MRPL11, MRPL38, MRPL4, MRPL53, MRPL55, MRPL58, MRPS23, MRPS26, MRPS28, MRTFB, MSI2, MSL1, MSRA, MSRB1, MSRB3, MTARC1, MTARC2, MTFR1, MTG1, MTG2, MTHFD1, MTHFSD, MTMR12, MTMR14, MTMR7, MTO1, MTOR, MTSS1, MTUS1, MTX2, MUL1, MYB, MYBBP1A, MYDGF, MYEF2, MYH9, MYL6B, MYO15B, MYO1C, MYO1D, MYO1F, MYO5C, MYO6, MYOCD, MYOF, MYPOP, NAA25, NAA35, NAA40, NAALAD2, NAALADL2, NAB1, NACC2, NADK, NALCN, NANOS3, NAP1L5, NAPEPLD, NAPSA, NARS2, NASP, NAT10, NAXE, NBN, NCALD, NCAPG2, NCAPH, NCBP3, NCLN, NCOA7, NCR3LG1, NDE1, NDP, NDST4, NDUFB10, NDUFV3, NEDD4L, NEDD9, NEGR1, NEK10, NEK5, NELFB, NEMP1, NEXMIF, NFASC, NFATC2IP, NFATC4, NFIA, NFIB, NFIC, NFIL3, NFKBIA, NFKBIZ, NFU1, NHEJ1, NHERF2, NHP2, NHS, NID1, NID2, NINJ1, NKAIN2, NKAP, NLGN1, NLGN3, NME2, NMI, NOCT, NOD1, NOL6, NOLC1, NOP2, NOTUM, NOX4, NPAS3, NPEPPS, NPL, NPRL3, NPY1R, NR2C2AP, NR2F6, NR3C1, NR3C2, NR4A1, NRAS, NRBP2, NRCAM, NRDC, NREP, NRIP2, NRP1, NRXN2, NSMAF, NSMF, NT5E, NT5M, NTAN1, NTM, NTMT1, NTN4, NTNG1, NUBP1, NUDCD3, NUDT16L1, NUDT8, NUMA1, NUP85, NUPR1, NXF1, NXN, NXPE3, OCEL1, OCIAD1, OCLN, ODF2, OGG1, OMG, OPCML, OPLAH, OS9, OSBPL10, OSBPL2, OSBPL6, OSGIN2, OST4, OSTM1, OTUB1, OTUD1, OTUD3, OXGR1, P2RY1, P4HA1, P4HA2, P4HB, PA2G4, PADI2, PAFAH2, PALM3, PAM, PAM16, PARD3B, PARD6B, PARN, PARP6, PARS2, PAXX, PBX1, PC, PCBD1, PCDH7, PCDH9, PCDHAC1, PCGF3, PCMTD2, PCOLCE2, PCSK1, PCSK2, PCYOX1, PCYT1A, PCYT2, PDCD5, PDCD7, PDCL, PDE1A, PDE4A, PDE4B, PDE4C, PDE4DIP, PDGFD, PDGFRB, PDIK1L, PDLIM5, PDPK1, PDRG1, PDS5B, PDSS1, PDZD2, PEPD, PER3, PEX10, PEX11G, PEX16, PEX39, PEX6, PFDN4, PFKP, PGGHG, PGPEP1, PGS1, PHAF1, PHB1, PHKG2, PHLDB2, PHLDB3, PHLPP1, PHRF1, PHYKPL, PI4K2A, PIAS4, PIDD1, PIEZO1, PIGK, PIGT, PIK3CB, PIK3R1, PIK3R4, PIM2, PIM3, PIMREG, PINK1, PIP5K1A, PIP5K1B, PITPNA, PJA2, PKIA, PKMYT1, PKNOX1, PLA2G15, PLA2G4A, PLA2G7, PLAAT5, PLB1, PLCB1, PLCB4, PLCH1, PLCL2, PLCXD1, PLEC, PLEKHA5, PLEKHB2, PLEKHM1, PLIN5, PLPP1, PLPPR1, PLPPR2, PLPPR4, PLSCR3, PLTP, PLXNA3, PLXNB2, PLXND1, PM20D2, PMM1, PNKP, PNPLA2, PNPLA3, POC1A, PODXL, POFUT3, POGK, POLA2, POLD1, POLD2, POLE2, POLQ, POLR1E, POLR2E, POLR2G, POLRMT, POM121, POMGNT1, POMT1, POP4, POP7, POU3F2, PPA2, PPARGC1A, PPFIA1, PPFIA2, PPIA, PPIG, PPIH, PPIL4, PPM1G, PPP1CA, PPP1R11, PPP1R12C, PPP1R16A, PPP1R3C, PPP1R8, PPP1R9B, PPP2R1A, PPP2R1B, PPP2R2A, PPP2R2B, PPP2R3B, PPP2R5A, PPP2R5B, PPP2R5C, PPP2R5D, PPP3CA, PPP4C, PPP4R4, PPP5C, PPP6C, PPP6R1, PPP6R2, PRDM5, PRDX2, PREB, PRELID3A, PRELP, PREX2, PRICKLE2, PRKAG1, PRKCA, PRKCD, PRKCG, PRKD1, PRKG2, PRND, PROCA1, PROM1, PROS1, PROSER2, PRPF18, PRPF3, PRPSAP2, PRR16, PRTG, PRXL2B, PSD2, PSD3, PSEN1, PSKH1, PSMA5, PSMB2, PSMB4, PSMB6, PSMC3IP, PSMC4, PSMD1, PSMD11, PSMD2, PSMD3, PTBP1, PTBP2, PTCH1, PTDSS2, PTHLH, PTPA, PTPN4, PTPRB, PTPRE, PTPRJ, PTPRK, PTPRM, PTS, PXMP4, PYCR3, PYGM, QARS1, QPCT, QRICH1, QSOX2, QTGAL, QTMAN, QTRT1, R3HDM2, R3HDM4, RAB10, RAB11A, RAB11FIP3, RAB13, RAB23, RAB26, RAB27B, RAB30, RAB31, RAB35, RAB3D, RAB3IL1, RAB40B, RAB40C, RAB43, RAB5IF, RAB7A, RAB8A, RAB8B, RAB9B, RABAC1, RABEP1, RABEP2, RABEPK, RABGAP1L, RABGEF1, RABL6, RAC3, RAD54L, RAD54L2, RAD9A, RAE1, RAI2, RALGDS, RALYL, RANBP3L, RAPGEF2, RAPGEF6, RARG, RASGEF1B, RASGRP1, RASSF4, RBBP9, RBCK1, RBL2, RBM24, RBM42, RBM43, RBPJ, RCAN1, RCC2, RCE1, RCN3, REC8, REEP3, REEP4, RELA, REPS1, RERG, REX1BD, REXO1, RFC2, RFFL, RFT1, RFTN1, RFX1, RFX2, RFX8, RGL2, RGN, RGS12, RGS14, RGS3, RGS7, RHOBTB1, RINT1, RIPOR1, RIPPLY2, RMDN3, RMND5B, RNASE1, RNASEH2A, RND3, RNF114, RNF128, RNF150, RNF157, RNF175, RNF180, RNF181, RNF187, RNF215, RNF220, RNF227, RNF4, RNH1, ROBO1, ROBO2, ROGDI, RPA2, RPL22, RPL22L1, RPL8, RPS15A, RPS19, RPS21, RPS6, RPS6KA1, RPS6KA6, RPS6KB2, RPS6KL1, RPUSD3, RRAGD, RRP1, RRP7A, RTF1, RTL6, RTL8A, RTN1, RUFY1, RUNX1, RUNX1T1, SAC3D1, SAE1, SALL2, SAMD1, SAMD12, SAMD4A, SAMD5, SAMHD1, SAP130, SART1, SBF1, SCAF11, SCAF4, SCAF8, SCAMP2, SCAMP3, SCAMP5, SCAP, SCCPDH, SCG3, SCHIP1, SCLY, SCRIB, SCYL1, SDC2, SDE2, SDF2L1, SDHAF1, SDHAF3, SEC11A, SEC14L1, SEC24D, SEC61A1, SELENOS, SEMA4D, SEMA6C, SEMA6D, SENP2, SENP5, SEPHS2, SEPTIN8, SERP2, SET, SETD1A, SETD6, SETX, SF3B4, SF3B5, SFRP4, SFT2D2, SGF29, SGIP1, SGMS2, SGPL1, SH2B2, SH2B3, SH2D3C, SH3BGRL2, SH3BGRL3, SH3GL1, SH3GLB2, SH3PXD2A, SH3RF1, SHF, SHFL, SHISA2, SHMT2, SHQ1, SHROOM3, SHTN1, SIAH1, SIGIRR, SIK2, SIN3A, SIPA1, SIRAL2, SIVA1, SKA1, SLAIN1, SLC11A2, SLC12A4, SLC12A8, SLC16A14, SLC16A7, SLC1A1, SLC1A3, SLC1A5, SLC20A2, SLC22A15, SLC24A2, SLC25A1, SLC25A10, SLC25A16, SLC25A19, SLC25A22, SLC25A23, SLC25A35, SLC25A42, SLC25A44, SLC26A6, SLC27A1, SLC27A5, SLC29A2, SLC2A12, SLC2A6, SLC2A8, SLC35A2, SLC35D1, SLC35E1, SLC35E4, SLC35F1, SLC35F2, SLC35H1, SLC37A4, SLC38A1, SLC38A10, SLC38A7, SLC39A10, SLC39A11, SLC39A4, SLC39A8, SLC44A2, SLC45A1, SLC4A4, SLC5A11, SLC61A1, SLC66A3, SLC6A6, SLC7A14, SLC7A5, SLC7A6, SLC9B2, SLC9C1, SLCO2B1, SLIT2, SLK, SMARCA4, SMARCB1, SMARCC1, SMARCD1, SMG9, SMIM1, SMIM12, SMIM20, SMIM30, SMIM45, SMPDL3A, SMUG1, SNAP47, SNAPC4, SNAPIN, SNIP1, SNN, SNRNP200, SNRPC, SNRPE, SNTA1, SNU13, SNX10, SNX11, SNX12, SNX3, SNX32, SOBP, SORBS1, SORBS2, SORCS3, SORD, SOX4, SP1, SPAG9, SPATA20, SPATA22, SPATS2L, SPECC1, SPEF2, SPEG, SPG21, SPG7, SPINDOC, SPIRE2, SPOCK3, SPOUT1, SPPL3, SPRY1, SPRY2, SPTBN1, SPTBN2, SPTBN4, SPTSSB, SPTY2D1, SPX, SRA1, SRD5A3, SRF, SRM, SRRM1, SRSF12, SSBP3, SSPN, SSR2, ST3GAL1, ST3GAL2, ST6GAL2, ST6GALNAC5, ST6GALNAC6, ST8SIA6, STAMBPL1, STARD13, STARD3NL, STARD9, STAT4, STAU1, STBD1, STK25, STK26, STK32C, STK40, STMN3, STOML2, STRADA, STRIP1, STRIP2, STX11, STX1A, STX2, STX4, STXBP6, STYX, SULF1, SULF2, SUMO2, SUN1, SUN2, SUOX, SUPT3H, SUPT5H, SUPV3L1, SUSD5, SUV39H1, SV2A, SV2B, SVOPL, SYCE2, SYCE3, SYF2, SYNDIG1, SYNE1, SYNJ2, SYNPR, SYPL1, SYT14, SYT3, SYTL2, SYVN1, TAB1, TAF4B, TALDO1, TAMALIN, TANGO2, TAOK2, TAOK3, TARS3, TBC1D10B, TBC1D13, TBC1D32, TBCD, TBL2, TBL3, TCEA2, TCF20, TCF25, TCF3, TCF4, TCIM, TCOF1, TCTN2, TCTN3, TECPR1, TECR, TENT4A, TENT5A, TET2, TEX264, TFAP2A, TFAP4, TFE3, THAP3, THEM4, THEMIS2, THRAP3, TIAM1, TIGD3, TIMM10, TIMM13, TIMM17A, TIMM44, TIMM50, TIPE1, TJAP1, TJP2, TKT, TLCD3B, TLE2, TLE4, TLE5, TLK1, TLL1, TLN2, TM9SF1, TM9SF4, TMA16, TMCC3, TMCO6, TMED3, TMED4, TMEFF1, TMEFF2, TMEM106B, TMEM120A, TMEM120B, TMEM134, TMEM144, TMEM14C, TMEM160, TMEM161A, TMEM178B, TMEM183A, TMEM201, TMEM219, TMEM222, TMEM230, TMEM240, TMEM245, TMEM248, TMEM250, TMEM47, TMEM50B, TMPRSS5, TNC, TNFRSF21, TNFSF9, TNIK, TNIP2, TNPO2, TNS1, TOM1L1, TOM1L2, TONSL, TOP1MT, TOP6BL, TOR1A, TOR1B, TOR2A, TP53BP1, TP53BP2, TPD52L2, TPH2, TPRA1, TPRKB, TRAFD1, TRAIP, TRANK1, TRAP1, TRAPPC10, TRDMT1, TRIB1, TRIM27, TRIM3, TRIM62, TRIM67, TRIR, TRMT10B, TRMT11, TRMT61B, TRMU, TRNAU1AP, TROAP, TRPC3, TRPC4, TRPM2, TRPM6, TSC22D2, TSC22D3, TSC22D4, TSEN2, TSG101, TSHZ2, TSPAN15, TSPAN17, TSPAN9, TSPO, TSSC4, TTBK1, TTC28, TTC38, TTC9B, TTI1, TTLL1, TTPA, TTPAL, TTYH3, TUBB4B, TUBGCP3, TYK2, U2AF2, UAP1L1, UBA1, UBA52, UBAC1, UBE2D2, UBE2G1, UBE2I, UBE2S, UBE2T, UBE2V1, UBE4B, UBIAD1, UBL3, UBL4A, UBXN1, UBXN11, UCP2, UEVLD, ULK1, ULK3, ULK4, UNC119, UNG, UNKL, UPF1, UPF3B, UQCC4, UQCC6, UQCRC1, USE1, USP19, USP31, USP36, USP39, USP42, USP54, UST, UTP11, UTP6, UTRN, UVSSA, VAC14, VAMP1, VAMP3, VAPB, VASN, VASP, VAT1, VAX1, VAX2, VCL, VEGFC, VGLL4, VMA21, VPS13D, VPS18, VPS28, VPS35L, VPS37C, VPS37D, VPS4A, VPS4B, VPS51, VPS53, VPS72, VSIG10, VSNL1, VWA3B, VWC2, VWC2L, VWCE, VWDE, WBP1L, WBP2, WDR1, WDR18, WDR37, WDR45, WDR45B, WDR47, WDR55, WDR81, WDR90, WFS1, WIPF2, WIPI1, WIPI2, WIZ, WLS, WNK1, WNT2B, WNT5A, WRAP73, WWOX, XIAP, XPO4, XXYLT1, YBX3, YDJC, YIPF4, YJU2B, YLPM1, YPEL1, YPEL5, YTHDF1, ZBBX, ZBED4, ZBTB20, ZBTB24, ZBTB26, ZBTB3, ZBTB39, ZBTB43, ZBTB46, ZBTB48, ZBTB5, ZBTB9, ZC3H12C, ZC3H14, ZC3H15, ZC3H18, ZC3H7A, ZC3HAV1, ZC3HC1, ZC4H2, ZCCHC2, ZCCHC4, ZCCHC7, ZCCHC8, ZDHHC18, ZDHHC5, ZDHHC8, ZEB2, ZER1, ZFAND2B, ZFAND5, ZFP90, ZFR, ZFYVE9, ZIC5, ZIK1, ZKSCAN1, ZKSCAN4, ZKSCAN5, ZMIZ2, ZMYM2, ZMYM5, ZMYND19, ZNF106, ZNF12, ZNF134, ZNF136, ZNF160, ZNF17, ZNF184, ZNF200, ZNF211, ZNF215, ZNF24, ZNF251, ZNF263, ZNF264, ZNF282, ZNF3, ZNF316, ZNF318, ZNF32, ZNF324, ZNF324B, ZNF34, ZNF358, ZNF365, ZNF394, ZNF414, ZNF426, ZNF428, ZNF43, ZNF439, ZNF440, ZNF444, ZNF467, ZNF471, ZNF500, ZNF512B, ZNF513, ZNF514, ZNF517, ZNF518A, ZNF521, ZNF532, ZNF543, ZNF549, ZNF550, ZNF554, ZNF555, ZNF57, ZNF572, ZNF574, ZNF575, ZNF579, ZNF587, ZNF592, ZNF599, ZNF623, ZNF629, ZNF689, ZNF7, ZNF70, ZNF707, ZNF71, ZNF749, ZNF75D, ZNF76, ZNF766, ZNF768, ZNF771, ZNF773, ZNF776, ZNF784, ZNF787, ZNF805, ZNF813, ZNF823, ZNF837, ZNF843, ZNF846, ZNF865, ZNF875, ZNF883, ZPR1, ZSCAN2, ZSCAN22, ZSCAN25, ZSWIM1, ZSWIM8
